Paper: PMC9367055
Gene lists read by software from the paper's tables and supplementary files (Rummagene). Names were converted to human gene symbols, whatever the organism studied; row order is not kept.

Column: 13073_2022_1095_MOESM2_ESM.xlsx-Table_S1-Supplementary_Table_S1_Normalized_expression_of_53_genes_that_is_significantly_altered_in_Negative_group_cluster_1_RNA-seq_of_24_GBM_samples; 13073_2022_1095_MOESM2_ESM.xlsx-Table_S4-Unnamed_14; 13073_2022_1095_MOESM2_ESM.xlsx-Table_S4-Unnamed_15
Caption: gliomas lacking telomerase activity and ALT (negative group), we performed an RNA-seq analysis of **2**  Additional file 2: Tables S1–S9
Genes (53): ALDH2 ARRDC5 ASF1B AURKA BRCA2 BRIP1 CCNA2 CCNB1 CDC25A CDK1 CDK2 CDKL2 CENPF CHEK1 CSRP1 ECT2 ELOVL7 EPB41L1 ETV4 EZH2 FANCD2 FANCI FGFR3 HMMR IGF2BP3 LMNB1 MAP7 MCM2 MCM7 NCAPG NDC80 NEK2 NT5DC2 ORC1 PACSIN1 PAX8 PHYHD1 PIF1 PNMT PPP1R1B PRKCB RAD51 RAD51AP1 RASGEF1C RECQL4 SNCG TAL1 TDRD5 TFAP2C TOP2A TRIP13 WEE1 XRCC2

Column: 13073_2022_1095_MOESM2_ESM.xlsx-Table_S2-Supplementary_Table_S2_Normalized_expression_of_53_genes_that_is_significantly_altered_in_Negative_group_cluster_1_Nanostring_of_24_GBM_samples
Caption: gliomas lacking telomerase activity and ALT (negative group), we performed an RNA-seq analysis of **2**  Additional file 2: Tables S1–S9
Genes (56): ACTB ALDH2 ARRDC5 ASF1B AURKA BRCA2 BRIP1 CCNA2 CCNB1 CDC25A CDK1 CDK2 CDKL2 CENPF CHEK1 CSRP1 ECT2 ELOVL7 EPB41L1 ETV4 EZH2 FANCD2 FANCI FGFR3 GAPDH GUSB HMMR IGF2BP3 LMNB1 MAP7 MCM2 MCM7 NCAPG NDC80 NEK2 NT5DC2 ORC1 PACSIN1 PAX8 PHYHD1 PIF1 PNMT PPP1R1B PRKCB RAD51 RAD51AP1 RASGEF1C RECQL4 SNCG TAL1 TDRD5 TFAP2C TOP2A TRIP13 WEE1 XRCC2

Column: 13073_2022_1095_MOESM2_ESM.xlsx-Table_S4-Unnamed_10
Caption: gliomas lacking telomerase activity and ALT (negative group), we performed an RNA-seq analysis of **2**  Additional file 2: Tables S1–S9
Genes (9): BRCA2 BRIP1 ETV4 EZH2 FANCD2 FGFR3 PAX8 RECQL4 TAL1

Column: 13073_2022_1095_MOESM2_ESM.xlsx-Table_S8-Supplementary_Table_S8_DEG_analysis_results_of_TMM_switching_samples
Caption: gliomas lacking telomerase activity and ALT (negative group), we performed an RNA-seq analysis of **2**  Additional file 2: Tables S1–S9
Genes (50): ALDH2 ASF1B AURKA BRCA2 BRIP1 CCNA2 CCNB1 CDC25A CDK1 CDK2 CDKL2 CENPF CHEK1 CSRP1 ECT2 ELOVL7 EPB41L1 ETV4 EZH2 FANCD2 FANCI FGFR3 HMMR IGF2BP3 LMNB1 MAP7 MCM2 MCM7 NCAPG NDC80 NEK2 NT5DC2 ORC1 PACSIN1 PHYHD1 PIF1 PNMT PPP1R1B PRKCB RAD51 RAD51AP1 RASGEF1C RECQL4 SNCG TAL1 TDRD5 TOP2A TRIP13 WEE1 XRCC2
